Paper: PMC13635492
Source: Rummagene, which extracts columns of genes from supplementary tables. Genes are given as human symbols even where the study used another organism, and not in the table's order.

Column: v1.xml-Table_1-Fraction; v1.xml-Table_2-Fraction; mmc1.docx-0-; mmc1.docx-2-Unnamed_0
Genes (6): ATP5PF, F2, F3, F5, F7, F8
